Paper: PMC5862586
Gene lists read by software from the paper's tables and supplementary files (Rummagene). Names were converted to human gene symbols, whatever the organism studied; row order is not kept.

Column: oncotarget-09-13390.nxml--Gene_name
Caption: The PCR reactions were run on a Veriti Thermal Cycler (Applied Biosystems, USA). Table **2**  Primers were used in this studyp53SRSF3cyclin D1p21ATF3COX-2Slu7GAPDHSmad4TNFAIP1Caspase 3
Genes (6): GAPDH TCEAL1 SRSF3 ATF3 PTGS2 TNFAIP1
